Paper: PMC6589179
Source: Rummagene, which extracts columns of genes from supplementary tables. Genes are given as human symbols even where the study used another organism, and not in the table's order.

Column: 13000_2019_Article_837.nxml--genename
Caption: mutations were identified in the three cases. We detected the missense of FCGR3A, STK36, TNK**2**  The genetic changes of the 3 patientsFCGR3ASTK36TNK2DAXXEZRHIF1ASEPT9SLC45A3MAGI1EP400PDE4DIPPAX8MLH1SDHAMETTET1BRCA2ASXL1PMS1UGT1A3UGT1A5,UGT1A8,UGT1A10,UGT1A6,UGT1A7,UGT1A3,UGT1A1,UGT1A9,UGT1A4XPCITKNOTCH4IGF2RAKAP9EPHB4RETKAT6BNUMA1ADAMTS20YES1BCR
Genes (32): BCR FCGR3A SLC45A3 EPHB4 MAGI1 HIF1A RET XPC ITK KAT6B IGF2R ADAMTS20 STK36 MET EP400 NOTCH4 SDHA PMS1 UGT1A3 TNK2 BRCA2 MLH1 DAXX PAX8 TET1 EZR SEPTIN9 YES1 ASXL1 PDE4DIP AKAP9 NUMA1
